Paper: PMC10160107
Gene lists read by software from the paper's tables and supplementary files (Rummagene). Names were converted to human gene symbols, whatever the organism studied; row order is not kept.

Column: 41467_2023_38239_MOESM5_ESM.xlsx-Figure_1e-Unnamed_1; 41467_2023_38239_MOESM5_ESM.xlsx-Figure_2b-Unnamed_1; 41467_2023_38239_MOESM5_ESM.xlsx-Figure_4b-Unnamed_1; 41467_2023_38239_MOESM5_ESM.xlsx-Figure_S3d-Unnamed_1; 41467_2023_38239_MOESM5_ESM.xlsx-Figure_S1b-Unnamed_2; and 1 more
Genes (53): AEBP1 ASCL1 BHLHE41 CBFB CREG1 DACH1 DCAF6 EGR3 ELK4 EYA1 FLI1 FOSL1 FOSL2 GATA2 GATA3 GLIS3 HAND1 HAND2 HEY1 ID1 IFI16 IRF1 IRF2 IRF3 ISL1 KLF13 KLF7 MAFF MAML2 MEF2D MEOX1 MEOX2 NOTCH2 NR3C1 PBX3 PHOX2A PHOX2B PRRX1 RUNX1 RUNX2 SATB1 SIX1 SIX3 SIX4 SMAD3 SOX11 SOX9 TBX18 TFAP2B WWTR1 ZFP36L1 ZNF217 ZNF536

Column: 41467_2023_38239_MOESM5_ESM.xlsx-Figure_S4b-Unnamed_0
Genes (86): AEBP1 ASCL1 BHLHE41 CBFB CHAT CHGA CHGB CREG1 DACH1 DBH DCAF6 DCX DDC DLK1 EGR3 ELAVL3 ELK4 EYA1 FLI1 FOSL1 FOSL2 GAL GATA2 GATA3 GLIS3 HAND1 HAND2 HEY1 ID1 IFI16 IRF1 IRF2 IRF3 ISL1 KLF13 KLF7 L1CAM LMO1 MAFF MAML2 MAOA MAP2 MEF2D MEOX1 MEOX2 NEFL NOTCH2 NPY NR3C1 NR4A2 PBX3 PHOX2A PHOX2B PRPH PRRX1 RAB3A RET RUNX1 RUNX2 SATB1 SCG3 SIX1 SIX3 SIX4 SLC18A2 SLC18A3 SLC31A1 SLC6A2 SMAD3 SNAP25 SOX11 SOX9 STMN2 STMN3 STMN4 SYN2 SYP TBX18 TFAP2B TH TUBB3 VAMP2 WWTR1 ZFP36L1 ZNF217 ZNF536

Column: 41467_2023_38239_MOESM3_ESM.xlsx-Supp_Data_2-Unnamed_2
Caption: We next explored neuroblastoma intra-tumor heterogeneity using single-cell transcriptomic analyses with the **1**  Supplementary Data 1 & 2
Genes (2111): AASDHPPT ABCA1 ABCB1 ABCG1 ABHD17A ABHD5 ABR ACAT2 ACBD5 ACKR3 ACOT7 ACOT8 ACTB ACTG1 ACTN1 ACTN2 ACVR2B ADAM22 ADAMTS1 ADAMTS3 ADAMTS9 ADAR ADD3 ADGRA3 ADGRB2 ADGRB3 ADGRL3 ADI1 ADIPOR1 ADM ADRM1 AFDN AFF3 AFF4 AGAP1 AGO2 AGPAT1 AGTPBP1 AHCTF1 AHNAK AIG1 AKAP13 AKAP9 AKR1B1 AKT1 AKT1S1 AKT2 AKT3 ALCAM ALDH7A1 ALDOC ALMS1 ALYREF AMOTL1 ANAPC11 ANK2 ANK3 ANKH ANKLE2 ANKRD11 ANKRD12 ANKRD44 ANLN ANO3 ANO6 ANP32B ANP32E ANTXR2 AOPEP AP1S1 AP1S2 AP2A1 AP2B1 AP2M1 AP2S1 APC APCDD1 APEH APLP1 APLP2 APOLD1 APP APPL1 APRT ARC ARF5 ARGLU1 ARHGAP11A ARHGAP26 ARHGAP29 ARHGAP36 ARHGDIA ARHGEF12 ARHGEF28 ARHGEF3 ARHGEF35 ARHGEF40 ARHGEF7 ARID1A ARID1B ARID4B ARL10 ARL13B ARL17A ARL2 ARL3 ARL4C ARL6IP1 ARL6IP4 ARL6IP5 ARMC10 ARMCX1 ARMCX2 ARMCX3 ARPC1A ARPC3 ARPC5L ARRDC3 ARVCF ASAH1 ASAP1 ASCL1 ASH1L ASL ASPM ATAD2 ATAD5 ATF6B ATG101 ATM ATMIN ATP11A ATP11C ATP13A3 ATP1A1 ATP1B1 ATP5F1B ATP5F1C ATP5F1D ATP5F1E ATP5IF1 ATP5MC1 ATP5MC3 ATP5ME ATP5MF ATP5MJ ATP5MK ATP5PD ATP5PF ATP5PO ATP6AP2 ATP6V0D1 ATP6V1G1 ATP6V1G2 ATP8A2 ATRX ATXN1 ATXN10 AURKA AURKAIP1 AURKB AURKC AUTS2 AZGP1 B2M B3GALNT2 B3GAT3 BABAM1 BAD BAG1 BAG6 BANF1 BASP1 BAX BAZ2A BAZ2B BBLN BCAP29 BCAT1 BCL2 BCLAF1 BCOR BECN1 BEND7 BEX1 BEX2 BEX3 BEX4 BEX5 BIRC5 BLOC1S1 BLVRA BMP4 BMPR1B BMPR2 BNIP3 BOD1L1 BRAF BRCA1 BRCA2 BRD10 BRD4 BRI3 BRI3BP BST2 BTG1 BTG2 BUB1 BUB1B BUB3 BUD31 C11orf96 C12orf57 C19orf53 C1QBP C1QL1 C1QTNF2 C21orf58 C22orf39 C6orf47 C6orf89 C7 C9orf72 C9orf78 CACHD1 CACNA2D1 CACNG4 CACYBP CADM1 CADM2 CADPS CALD1 CALM1 CALM2 CALM3 CALR CALU CALY CAMK1D CAMK2N1 CAMK2N2 CAMK4 CAMLG CAMSAP2 CAMTA1 CANX CAP1 CAPNS1 CARMIL1 CARMIL2 CARTPT CASD1 CASP3 CAST CASZ1 CATSPERT CBLB CBR1 CCDC127 CCDC14 CCDC144A CCDC152 CCDC25 CCDC34 CCDC50 CCDC66 CCDC68 CCDC82 CCDC88A CCNA1 CCNA2 CCNB1 CCNB1IP1 CCNB2 CCND1 CCNDBP1 CCNF CCNI CCNL1 CCNL2 CCT5 CCZ1B CD164 CD44 CD46 CD47 CD63 CD81 CD82 CD9 CD99 CDC20 CDC25B CDC34 CDC37 CDC40 CDC42BPA CDC42EP4 CDC45 CDC6 CDCA2 CDCA3 CDCA5 CDCA7 CDCA8 CDH11 CDH2 CDH8 CDIPT CDK1 CDK4 CDK5 CDK6 CDKN1B CDKN1C CDKN2A CDKN2C CDKN2D CDKN3 CDT1 CECR2 CEND1 CENPA CENPE CENPF CENPH CENPM CENPN CENPU CENPW CENPX CEP135 CEP15 CEP152 CEP170 CEP350 CEP55 CEP57 CEP70 CEP78 CERK CERT1 CES2 CFC1 CFDP1 CFL1 CFLAR CGGBP1 CHAF1A CHCHD10 CHCHD2 CHCHD3 CHD1 CHD3 CHD9 CHGB CHL1 CHML CHMP1A CHMP2A CHN1 CHORDC1 CHRM2 CHRM3 CHRNA3 CIAO2B CIB1 CIRBP CIT CKAP2 CKAP2L CKAP5 CKB CKLF CKS1B CKS2 CLASP2 CLCN5 CLEC11A CLIC1 CLIC4 CLMN CLMP CLPTM1L CLSPN CLSTN1 CLSTN2 CLTA CLTB CLU CMBL CMC2 CMIP CMKLR2 CMTM6 CMTR2 CNBP CNIH4 CNKSR2 CNTFR CNTN1 CNTNAP4 COASY COG5 COL4A2 COL6A1 COLEC12 COMTD1 COPE COPRS COPS7A CORO1B CORO6 COX14 COX17 COX4I1 COX5A COX6A1 COX6B1 COX6C COX7A2 COX7B COX7C COX8A COXFA4L2 CPE CPNE1 CPNE2 CPNE3 CPNE7 CPNE8 CPT1A CPT1C CRABP1 CRABP2 CREB5 CREBRF CRH CRTAP CSGALNACT1 CSNK2A1 CSNK2A2 CSNK2B CSRNP3 CSRP2 CST3 CTAG2 CTBP2 CTDSPL CTNNB1 CTSA CTSB CTSF CUL5 CUTA CUX1 CXADR CYB561 CYCS CYRIB CYTH1 CYTH3 DAAM1 DACT3 DAXX DAZAP2 DBF4 DBH DBI DBN1 DBNDD1 DBP DCAF7 DCBLD2 DCLK1 DCLRE1C DCTN3 DCTPP1 DCUN1D5 DCX DDAH2 DDC DDHD1 DDIT3 DDIT4 DDR2 DDT DDX1 DDX17 DDX19B DDX24 DDX39A DDX3Y DDX42 DDX46 DDX49 DDX5 DDX6 DECR1 DEF8 DEK DEPDC1 DERA DGCR6L DGCR8 DGKB DGKI DHCR24 DHFR DHRS11 DHTKD1 DICER1 DIP2B DLC1 DLG2 DLGAP1 DLGAP2 DLGAP5 DLK1 DMTF1 DMWD DNAJB1 DNAJC21 DNAJC9 DNMT1 DOCK7 DPCD DPM2 DPM3 DPYD DPYSL2 DPYSL3 DST DSTN DTD1 DTL DTYMK DUS1L DUSP10 DUSP4 DUT DVL3 DYNC1H1 DYNC1I1 DYNC1LI2 DYNC2I1 DYNC2I2 DYNLL1 DYNLL2 DYNLRB1 DYNLT5 DYRK1B DYRK4 E2F1 EBF1 EBP ECH1 ECI2 ECT2 EDF1 EEF1A1 EEF1A2 EEF2 EFEMP2 EGLN3 EGR1 EGR2 EID1 EIF1 EIF1AX EIF1AY EIF2B1 EIF3A EIF3E EIF3G EIF3I EIF3K EIF3M EIF4A2 EIF4EBP1 EIF4G3 EIF5A EIF6 ELAVL2 ELAVL4 ELOB ELOVL6 EMC8 EMC9 EMILIN1 EMILIN2 EML4 EML5 EMP2 ENAH ENDOG ENO1 ENO2 ENPP2 ENTR1 EPAS1 EPB41 EPB41L3 EPB41L4B EPC1 EPHB6 EPN1 EPRS1 ERBB4 ERC1 ERCC1 ERGIC3 ERH ERMP1 ESCO2 ESD ESRRA ETFB ETV1 ETV5 EVL EWSR1 EXOC3 EXOSC5 EXOSC6 EYA1 EYA4 EYS EZH2 FABP5 FABP6 FAIM2 FAM107B FAM111B FAM133B FAM162A FAM171A1 FAM174A FAM184A FAM20B FAM222A FAM32A FAM50B FAM89A FAM89B FANCA FARSA FBL FBLIM1 FBLN1 FBP1 FBXO17 FBXO5 FBXO9 FDFT1 FEN1 FERMT2 FES FEZ1 FGF14 FGFR1 FHAD1 FHL1 FIBP FIS1 FKBP1A FKBP1B FKBP2 FKBP4 FKBP8 FLNA FLOT1 FLVCR1 FMN1 FMR1NB FNBP1L FNBP4 FNDC3A FOS FOSB FOXC1 FOXM1 FOXN3 FOXO3 FRMD3 FRMD4B FRRS1L FRZB FTL FTSJ3 FUNDC2 FUS FUZ FXYD6 FYN FYTTD1 FZD5 G2E3 GABARAPL2 GABRB3 GADD45A GADD45GIP1 GAL GALNT13 GAN GAP43 GAPDH GAS2L3 GATA2 GATA3 GATAD1 GCH1 GCHFR GCSH GDAP1L1 GDI1 GFOD2 GFRA2 GFRA3 GGCT GID8 GIGYF1 GINS2 GIT1 GLCCI1 GLG1 GLS GMNN GMPR2 GNAI2 GNAO1 GNAQ GNAS GNB1 GNB2 GNG2 GNG3 GNG4 GNL1 GOLGA4 GOLGB1 GOLIM4 GON4L GPAA1 GPBP1 GPCPD1 GPNMB GPR108 GPR137C GPR155 GPR161 GPR22 GPRASP2 GPS1 GPSM2 GPX4 GRIA1 GRIA2 GRIK2 GRK3 GRN GSE1 GSK3A GSTK1 GSTO1 GSTP1 GSTT2B GTF2H5 GTF3A GTSE1 GTSF1 GUK1 GULP1 H1-0 H1-10 H1-2 H1-3 H1-4 H1-5 H2AC20 H2AC25 H2AX H2AZ1 H2AZ2 H3-3A H3-3B H4C3 HADHB HAND1 HDAC5 HDAC9 HDGF HEATR5A HEG1 HELLS HGF HIGD2A HINT1 HIPK2 HJURP HM13 HMBOX1 HMGA1 HMGB1 HMGB2 HMGB3 HMGCR HMGCS1 HMGN2 HMGN3 HMMR HNRNPA1 HNRNPA2B1 HNRNPA3 HNRNPAB HNRNPF HNRNPH1 HNRNPR HNRNPU HOXC4 HOXD1 HOXD8 HP1BP3 HPCAL1 HPF1 HRK HS6ST2 HSBP1 HSD17B11 HSD17B12 HSP90AA1 HSP90AB1 HSP90B1 HSPA1A HSPA1B HSPA2 HSPB1 HSPBP1 HSPE1 HSPH1 HUWE1 IAH1 ICA1 ID1 ID2 IDS IER2 IER3 IFI16 IFI27 IFI6 IFT20 IFT22 IGBP1 IGF1R IGF2BP1 IGFBP2 IGFBP3 IGFBP5 IL17RD ILF2 IMMT IMPDH2 INCENP INSM1 INTS11 IPO7 IPO9 IQCN IQGAP1 IRAK1 IRF1 IRF2BP1 IRF2BP2 IRS2 ISCA1 ISL1 ISLR IST1 ISYNA1 ITGA6 ITGB1 ITGB1BP1 ITM2B ITM2C IVNS1ABP JARID2 JMJD1C JOSD2 JPH3 JPH4 JPT1 JUN JUNB JUND KANSL1 KAZN KCNC1 KCNG1 KCNH1 KCNH5 KCNH8 KCNIP4 KCNK3 KCNQ5 KCNT2 KCTD16 KDELR1 KDM1A KDM5B KDM6B KHDC4 KHDRBS1 KHDRBS3 KIAA2013 KIF11 KIF14 KIF18A KIF1B KIF20A KIF20B KIF21A KIF22 KIF23 KIF2C KIF4A KIF5B KIF5C KIFAP3 KIFC1 KIT KITLG KLF10 KLF11 KLF13 KLF6 KLF7 KLHDC8A KLHDC8B KLHL13 KLHL5 KLK1 KLK2 KLK3 KLK4 KMT2A KMT2C KMT2E KNL1 KNSTRN KPNA2 KRABD1 KRT10 KRT19 L1CAM LAGE3 LAMB1 LAMTOR4 LAPTM4A LARP7 LAYN LBH LBR LDHA LDHB LDLR LENG8 LGALS1 LGALS3 LGALS3BP LHFPL2 LIMA1 LIMCH1 LIMS1 LINGO2 LIX1 LMNA LMNB1 LMO1 LMO4 LNPEP LNPK LONP1 LONRF2 LPAR1 LPCAT3 LPIN1 LRFN4 LRP1 LRP6 LRP8 LRRC7 LRRFIP1 LRRN1 LRRN2 LRRN3 LRWD1 LSM3 LSM4 LSM5 LSM7 LUC7L3 LY6E LY6H LY6K LYN M6PR MAB21L1 MACF1 MACO1 MAD2L1 MAGEA10 MAGEA11 MAGEA4 MAGEA9B MAGEC1 MAGEC2 MAGED1 MAGED2 MAGEH1 MAGI1 MAGI3 MANSC1 MAOA MAP1LC3B MAP3K13 MAP4 MAP4K4 MAPK3 MAPT MARCHF11 MARCHF6 MARCHF9 MARCKS MARCKSL1 MATCAP1 MAZ MBTPS1 MCAM MCC MCL1 MCM10 MCM3 MCM4 MCM5 MCM6 MCM7 MCMBP MCTS1 MCUB MCUR1 MDH2 MDK MDM4 ME2 MEA1 MECP2 MED10 MED25 MEIS1 MEIS2 MEIS3 MEX3A MFAP2 MFAP4 MGA MIA3 MICOS10 MICOS13 MICU2 MID1IP1 MIDEAS MIEN1 MIER1 MIF MIMS2 MINDY2 MIOS MIS18BP1 MKI67 MLF2 MLLT11 MLX MMD MMP2 MMP24OS MMS22L MND1 MNT MORF4L2 MPDZ MPHOSPH6 MPHOSPH9 MPPED2 MPZL1 MRPL12 MRPL20 MRPL28 MRPL33 MRPL34 MRPL43 MRPL51 MRPL54 MRPL57 MRPS26 MRPS34 MRPS6 MSI2 MSN MSRB2 MTAP MTCH1 MTMR4 MTPN MTR MVB12A MVD MX2 MXD3 MXD4 MXI1 MXRA7 MXRA8 MYADM MYBL2 MYCN MYEF2 MYEOV MYG1 MYH10 MYL12A MYL12B MYL6 MYLIP MYO1B MZF1 MZT1 MZT2B N4BP2 N4BP2L1 N4BP2L2 NAA38 NAALAD2 NACA NAE1 NALF1 NAMPT NAP1L1 NAP1L3 NAP1L5 NASP NAT14 NAV1 NAV2 NBAS NBDY NBEA NCAM1 NCAPD2 NCAPD3 NCAPG NCOA7 NDC80 NDN NDRG1 NDUFA1 NDUFA11 NDUFA13 NDUFA6 NDUFAB1 NDUFAF8 NDUFB1 NDUFB11 NDUFB2 NDUFB3 NDUFB4 NDUFB5 NDUFB7 NDUFC2 NDUFS4 NDUFS5 NDUFS6 NEBL NECAB3 NEDD8 NEFM NEK2 NELFE NES NFAT5 NFATC3 NFIA NFIB NFIC NFIX NHP2 NICOL1 NKIRAS2 NKTR NKX6-2 NLGN1 NLGN4X NLN NME1 NMRAL1 NMU NNAT NOB1 NOL3 NOM1 NONO NOP53 NOS1 NOS1AP NOSIP NOVA1 NPAS3 NPC2 NPIPB5 NPM1 NPY NPY2R NR1H2 NR2F1 NR2F6 NREP NRIP1 NRN1 NRP2 NRSN1 NRXN1 NSD2 NSG1 NSG2 NSUN2 NT5C NT5DC2 NTN1 NTNG2 NTRK2 NTRK3 NUB1 NUCB1 NUCKS1 NUCLEOLIN NUDC NUDCD2 NUDT1 NUDT22 NUF2 NUMA1 NUMB NUSAP1 NUTF2 NXN NXT2 OAT OAZ1 ODC1 OGA OGFOD3 OGFRL1 OGT OLFM2 OLFM3 ONECUT2 OPRD1 OPRM1 OPTN ORAI2 ORAI3 ORC6 ORMDL2 OSBPL1A OSBPL8 OSER1 OST4 OTUB1 OXLD1 PA2G4 PABPC1 PABPC4 PAG1 PAGE5 PAK2 PAK3 PANK3 PAPPA PAPSS1 PARK7 PARP1 PARPBP PARVA PASD1 PBDC1 PBK PBX1 PCBP3 PCDH8 PCDH9 PCLAF PCLO PCM1 PCNA PCNX1 PCOLCE PCP4 PCSK1N PCSK7 PDAP1 PDCD2 PDCD5 PDCD6 PDCD7 PDE3A PDGFRA PDHA1 PDIA6 PDK1 PDLIM2 PDLIM3 PDLIM5 PENK PEX1 PEX16 PFDN2 PFDN5 PFDN6 PFKP PFN1 PGAM1 PGAM2 PGAP1 PGF PGK1 PGRMC1 PHB2 PHF1 PHF14 PHF19 PHF6 PHGDH PHOX2A PHOX2B PHPT1 PIEZO2 PIF1 PIGT PIH1D1 PIK3R1 PILRB PIMREG PIN1 PIN4 PIR PITX1 PJA1 PJA2 PKD1 PKIB PKM PKMYT1 PKN1 PKN2 PLAAT3 PLAGL1 PLCB4 PLCE1 PLCG2 PLCXD3 PLD3 PLD5 PLEKHA6 PLK1 PLK2 PLOD2 PLOD3 PLPP4 PLPPR3 PLPPR5 PLS3 PLXNA4 PMP22 PNISR PNKP PNMA5 PNN PNOC PNPLA2 PNRC1 POGZ POLD2 POLDIP2 POLE POLR1D POLR2E POLR2F POLR2I POLR2J POLR2L POLR3K POP5 POP7 POPDC1 POPDC3 POR POU2F2 PPDPF PPFIBP1 PPIA PPM1G PPM1K PPM1L PPP1CA PPP1R35 PPP1R9A PPP2R2B PPP2R5C PPP4C PRAF2 PRC1 PRCD PRDM2 PRDX1 PRDX2 PRDX4 PRDX5 PRDX6 PRELID1 PREP PRICKLE1 PRKACB PRKAG1 PRKAR1A PRKAR2B PRKCA PRKCB PRKCSH PRKDC PRKX PRLHR PROX1 PRPF19 PRPH PRR11 PRRC2C PRRT2 PRRT4 PRRX2 PRSS12 PRSS3 PRTFDC1 PRTG PRUNE2 PSD3 PSENEN PSIP1 PSMB2 PSMB3 PSMB5 PSMC3 PSMC4 PSMC5 PSMD14 PSMD7 PSMD8 PSME1 PSME2 PSMG4 PSRC1 PTBP2 PTCH1 PTEN PTGES3 PTGR3 PTK2 PTK7 PTMA PTMS PTN PTOV1 PTPN1 PTPN18 PTPRD PTPRE PTPRK PTRHD1 PTTG1 PTX3 PUM1 PURA PUS7 PXDN PXMP2 PYURF QDPR QKI QPRT RAB13 RAB33A RAB5C RAB5IF RAB6B RAB9B RABAC1 RAC1 RACGAP1 RACK1 RAD21 RAD23A RAD51AP1 RAD51C RAE1 RAI2 RALGAPA1 RALGAPB RALY RAMP1 RAN RANBP1 RANBP17 RANGAP1 RAPGEF1 RARRES2 RASL10B RB1 RBBP7 RBCK1 RBFOX1 RBFOX2 RBM17 RBM25 RBM3 RBM33 RBM5 RBM6 RBMS1 RBMS3 RBMX RBMX2 RBP1 RBX1 RC3H1 RCC2 RCN1 RCN2 RER1 RERE RET REV3L RFC2 RFC5 RFLNB RFNG RFTN1 RGL2 RGS12 RGS4 RGS5 RGS7 RGS9 RHEB RHOA RIMBP2 RING1 RIOK1 RMI2 RND3 RNF150 RNF157 RNF182 RNF187 RNF19A RNMT RNPS1 ROBO1 ROMO1 ROR1 ROR2 RORA RPA3 RPAP2 RPF2 RPH3A RPN2 RRM1 RRM2 RRP36 RSBN1L RSPRY1 RSRP1 RTF2 RTL8A RTL8C RTN1 RTN4 RUFY2 RUFY3 RUNDC3A RUSC1 RUVBL2 RWDD1 RYBP RYK RYR2 S100A13 S100A6 SAC3D1 SACK1D SAMD1 SAP25 SAPCD2 SARAF SART1 SAT2 SBF2 SCAF1 SCAND1 SCD SCD5 SCG2 SCG3 SCG5 SCLT1 SCML4 SCN2A SCN3A SCN3B SCN9A SCPEP1 SCX SDC2 SDHA SEC11A SEC61G SECISBP2 SEL1L3 SELENOH SELENOK SELENOS SELENOW SEM1 SEMA3A SEMA5A SEMA6A SENP6 SEPHS2 SEPTIN9 SERP1 SERPINB1 SERPINB6 SERPINF1 SERTAD1 SERTAD4 SET SETD5 SEZ6L SF1 SF3B3 SF3B6 SFPQ SFSWAP SFT2D2 SGCB SGIP1 SGO1 SGO2 SH2D4A SH3BGRL SH3BGRL3 SH3BP5 SH3GLB1 SH3PXD2A SHC1 SHISA9 SHKBP1 SHLD1 SHPRH SHTN1 SIPA1L1 SIPA1L2 SIRT7 SIVA1 SIX3 SKA2 SLBP SLC10A4 SLC12A8 SLC12A9 SLC18A3 SLC1A3 SLC25A13 SLC25A29 SLC25A3 SLC25A37 SLC25A5 SLC25A6 SLC29A4 SLC2A1 SLC35H1 SLC3A2 SLC44A2 SLC4A7 SLC4A8 SLC5A3 SLC6A2 SLC7A14 SLC7A6OS SLC8A1 SLC8A3 SLIRP SLIT1 SLIT3 SLITRK6 SMAD9 SMAP1 SMARCA1 SMARCA2 SMARCC1 SMARCD2 SMC1A SMC2 SMC3 SMC4 SMCHD1 SMG1 SMIM26 SMPD3 SMS SNAP25 SNAP91 SNCA SNRNP25 SNRPB SNRPC SNRPD1 SNRPD2 SNRPE SNRPF SNRPG SNRPN SNTB2 SNU13 SNX3 SNX5 SNX7 SOBP SOCS3 SORBS2 SORL1 SOX4 SOX9 SP1 SPAG5 SPARC SPATA6 SPATS2L SPC25 SPCS1 SPEN SPG7 SPINT2 SPOCK1 SPOCK3 SPP1 SPTAN1 SPTBN1 SQLE SRA1 SREBF1 SRGAP1 SRGAP2C SRGAP3 SRM SRP9 SRRM3 SRSF10 SRSF4 SRSF7 SSBP1 SSBP2 SSBP3 SSH2 SSR4 SSRP1 SST SSTR2 ST3GAL6 ST6GALNAC5 ST8SIA2 STAG2 STARD4 STAT3 STAU1 STK32C STK39 STK4 STMN1 STMN2 STMN4 STRAP STRN4 STUB1 STX12 SUB1 SUCLG1 SUGP2 SULF2 SUMO1 SUN1 SUPT4H1 SURF1 SV2C SWI5 SYN3 SYNE2 SYNPO2 SYP SYPL1 SYT1 SYT11 SYT14 SYT4 SYT5 SYTL4 TACC3 TADA3 TAF10 TAF1D TAF7 TAGLN2 TAGLN3 TANC1 TANC2 TARBP1 TBCA TBL1XR1 TBX2 TBX3 TCEA2 TCEAL2 TCEAL3 TCEAL4 TCEAL5 TCEAL7 TCEAL8 TCEAL9 TCF25 TCF4 TEAD1 TECR TENM1 TENM3 TENM4 TERF2IP TERT TES TESC TET1 TEX2 TFAP2B TFCP2L1 TFF2 TFPT TGFB1I1 TH THADA THAP11 THOC2 THOC7 THSD7A THY1 TIA1 TIMM10 TIMM13 TIMP2 TIMP3 TK1 TKT TKTL1 TLE1 TLE3 TLE4 TLK2 TLN1 TMA7 TMBIM4 TMEM100 TMEM106C TMEM108 TMEM115 TMEM123 TMEM132D TMEM132E TMEM134 TMEM145 TMEM14B TMEM14C TMEM165 TMEM170A TMEM176A TMEM176B TMEM179B TMEM181 TMEM223 TMEM230 TMEM233 TMEM35A TMEM50A TMEM59 TMEM65 TMOD1 TMOD2 TMPO TMSB10 TMSB15A TMSB4X TMTC4 TMX4 TNR TNRC6B TNRC6C TOB1 TOMM20 TOMM5 TOP2A TOP2B TOX TP53BP2 TPBG TPI1 TPM2 TPM4 TPR TPST1 TPT1 TPX2 TRA2B TRAF5 TRAPPC2L TRIB2 TRIL TRIM2 TRIM24 TRIM28 TRIM29 TRIM8 TRIO TRIOBP TRIR TRMT112 TRMT6 TROAP TRPT1 TSC22D1 TSC22D3 TSEN34 TSG101 TSHZ1 TSHZ2 TSLIG3A TSPAN14 TSPAN18 TSPAN2 TSPAN3 TSPAN7 TSR3 TSTD1 TTC3 TTC32 TTC9B TTK TTL TTYH3 TUBA1B TUBA1C TUBA3C TUBB TUBB2A TUBB2B TUBB4A TUBB4B TUFM TUT4 TWF2 TWIST1 TXN TXNIP TYMS UBA2 UBA52 UBA6 UBALD2 UBB UBC UBE2C UBE2E3 UBE2J2 UBE2M UBE2Q1 UBE2QL1 UBE2S UBE2T UBL5 UBR5 UBXN1 UCHL1 UHRF1 UNC5B UNC5C UNG UQCC2 UQCC3 UQCC5 UQCR10 UQCR11 UQCRQ URI1 USE1 USF2 USP1 USP10 USP11 USP22 VAMP3 VAPB VAT1L VBP1 VCAN VCL VCX3B VDAC1 VEGFA VEGFB VGF VGLL4 VIM VPS13A VPS4A VSTM2A VWA5B2 WAC WDFY2 WDR45 WDR46 WDR59 WDR76 WDR83OS WDR86 WEE1 WNT5B WRAP73 WSB1 WWOX WWP2 XIAP XPO1 XRCC2 XRN2 YBX1 YIPF3 YIPF6 YPEL3 YPEL5 YWHAB ZBTB21 ZBTB37 ZBTB38 ZBTB7A ZC3H18 ZDBF2 ZDHHC21 ZEB2 ZFHX3 ZFP36 ZFP90 ZFPL1 ZFPM1 ZIC2 ZKSCAN1 ZMYM2 ZMYND8 ZNF207 ZNF26 ZNF281 ZNF33A ZNF358 ZNF462 ZNF503 ZNF511 ZNF513 ZNF536 ZNF580 ZNF598 ZNF608 ZNF638 ZNF644 ZNF703 ZNF704 ZNF711 ZNF738 ZNF787 ZNF821 ZNF830 ZNF853 ZNHIT1 ZNRF1 ZNRF3 ZSWIM6 ZWINT ZYX
